Paper: PMC11278796
Gene lists read by software from the paper's tables and supplementary files (Rummagene). Names were converted to human gene symbols, whatever the organism studied; row order is not kept.

Column: mmc3.docx-0-Target_gene
Genes (22): BST2, CYBB, GAPDH, IFI27, IFI44L, IFI6, IFIT1, IFIT3, IFITM3, IRF7, ISG15, ISG20, LY6E, MX1, MX2, OAS1, OAS2, OAS3, OASL, RSAD2, STAT1, STAT2
